Paper: PMC3949408
Source: Rummagene, which extracts columns of genes from supplementary tables. Genes are given as human symbols even where the study used another organism, and not in the table's order.

Column: DataSheet1.XLSX-Table_S1-Transporters_for_the_different_metabolite_classes
Caption: only to capture the most current knowledge. These updates are summarized in Supplemental Table **S2**  Click here for additional data file
Genes (128): SLC7A4 ABCB4 OCTN3 SLC2A7 GOT2 SLC6A11 ABCA7 SLC43A2 SLC1A4 NPC1L1 AQP2 SLC22A8 ABCG2 ABCG8 SLC38A3 ABCB11 SLC29A1 SLC22A7 AQP9 ABCC8 ABCA10 SLC2A6 SLC52A2 SLC6A6 ABCC5 ABCA12 SLC46A1 SLC2A12 ABCA8 SLC2A13 ABCC1 FABP1 AQP10 ABCA6 ABCC12 SLC36A2 SLC38A2 RBP1 SLC22A4 ABCC11 SLC7A3 AQP12A SLC52A3 STRA6 FABP5 CFTR ABCB6 SLC36A4 ABCC4 SLC1A2 SLC15A2 SLC1A1 SLC17A7 SLC1A3 SLCO1A2 SLC29A2 SLC5A3 ABCF1 ABCF2 ABCG5 SLC27A5 ABCA4 AQP5 SLC38A1 SLC1A5 SLC29A4 SLC38A4 AQP8 FABP2 SLC5A8 ABCC10 ABCA1 SLC27A2 SLC23A2 SLC15A1 MIP SLC1A6 ABCA5 ABCC3 ABCA13 FABP7 CUBN ABCC9 SLC2A14 SLC38A5 RBP2 LRP2 AQP7 SLC5A2 SLC32A1 DBP PMP2 SLC2A2 SLC27A1 SLC5A1 AQP4 SLC2A5 FABP4 AQP1 SLC10A2 ABCF3 ABCB1 AQP3 SLC23A1 SLC22A5 SLC5A6 SLCO1B1 MBD1 SLC2A1 SLC2A3 AQP6 SLCO1B3 SLC6A1 GIT2 AQP11 ABCB5 LRP1 ABCA9 SLC6A12 FABP9 SLC36A3 FABP6 SLC2A4 RBP4 SLC2A11 TAP2 ABCA3 SLC29A3

Column: DataSheet1.XLSX-Table_S1-Unnamed_2
Caption: only to capture the most current knowledge. These updates are summarized in Supplemental Table **S2**  Click here for additional data file
Genes (181): SLC19A1 PMP2 SLC6A12 SLC6A3 SLCO1B3 SLC38A6 SLC10A2 SLC28A1 SLC27A6 SLC28A3 SLC29A4 SLC2A8 RBP1 OCTN3 SLC6A14 SLC6A15 SLC38A3 ABCG2 ABCC3 SLC3A2 ABCB1 SLC5A11 AQP6 SLC6A19 ABCG8 SLC15A2 SCP2 ABCA7 ABCF2 NPC1L1 SLC6A8 SLC15A3 SLC27A4 SLC7A6 SLC2A10 SLC7A8 SLC27A3 SLC6A18 SLC1A6 SLC2A12 SLC6A4 SLC6A1 SLC16A10 SLC27A2 SLC15A1 ABCC11 SLC29A3 SLC52A1 SLC3A1 ABCB11 SLC6A6 SLC2A2 ABCC10 SLC19A2 ABCC2 SLC38A2 SLC22A7 SLC2A9 SLC7A2 SLC5A4 SLC43A1 SLC6A2 ABCA9 SLC5A2 SLC6A20 ABCA12 ABCC5 SLC6A7 SLC7A1 AQP11 ABCA8 LRP1 AQP10 RBP4 SLC6A11 AQP3 SLC1A3 ABCA4 SLC38A4 SCARB1 ABCA1 GOT2 SLC29A1 ABCA6 SLC2A1 SLC36A2 MIP SLC2A14 ABCC4 SLC27A5 SLC22A11 SLC28A2 ABCC8 FABP7 SLC17A7 SLC15A4 FLVCR1 CDH17 CFTR SLC29A2 SLC7A4 CUBN FABP6 ABCA3 SLC22A8 FABP5 ABCF1 SLC22A4 SLC2A6 SLC5A9 SLC43A2 ABCC1 CD36 SLC22A6 ABCA10 ABCB4 SLC7A3 ABCC9 SLC5A3 TAP2 SLC5A8 SLC52A2 SLC5A10 SLC1A1 SLC1A2 SLC2A5 SLC38A5 AQP12A SLC23A2 AQP1 SLC22A16 SLC7A7 ABCC12 SLC7A9 FABP4 SLC2A13 SLC5A6 SLC36A3 ABCF3 SLCO1B1 ABCA5 FABP1 LRP2 SLC38A1 AQP4 SLC1A5 ABCA13 SLC46A1 SLC36A1 STRA6 SLC5A1 AQP2 SLC32A1 SLC2A7 SLC1A4 RBP2 SLC22A5 ABCB5 AQP5 SLC7A11 SLC2A3 SLC7A5 FABP9 SLC7A10 GC SLC36A4 AQP9 FABP3 SLC2A11 SLC27A1 SLC6A5 FABP2 SLC2A4 SLC52A3 AQP8 SLCO1A2 SLC19A3 SLC23A1 ABCG5 AQP7 ABCB6
